Paper: PMC6613909 (part 1 of 2)
Source: Rummagene, which extracts columns of genes from supplementary tables. Genes are given as human symbols even where the study used another organism, and not in the table's order.

Column: elife-46327-supp6.xlsx-Antibodies-Gene_name
Caption: See Material and methods and **Supplementary file 6**  Oligonucleotides and antibodies used in this study
Genes (6): ACTA2, CALD1, GAPDH, MBNL1, MBNL2, RBPMS

Column: elife-46327-supp1.xlsx-Gerstbergr_et_al_RBPs-RPS11
Caption: SMC-rich tissues (aorta, bladder, stomach smooth muscle) and skeletal muscle (Hnisz et al., 2013) (**Supplementary file 1**)  RBP genes associated with super-enhancers in human tissues
Genes (1528): A1CF, AAR2, AARS1, AARS2, AARSD1, ABCE1, ABCF1, ABT1, ACIN1, ACO1, ADAD1, ADAD2, ADAR, ADARB1, ADARB2, ADAT1, ADAT2, ADAT3, AEN, AFF1, AFF2, AFF3, AFF4, AGFG1, AGO1, AGO2, AGO3, AGO4, AIMP1, AIMP2, AKAP1, AKAP17A, AKAP8, AKAP8L, ALKBH1, ALKBH5, ALKBH8, ALYREF, ANG, ANGEL1, ANGEL2, ANKHD1, ANKRD17, APEX1, API5, APOBEC1, APOBEC2, APOBEC3F, APOBEC3G, APOBEC3H, APOBEC4, APTX, AQR, ARHGEF28, ARL6IP4, ASCC1, ASH1L, ATXN1, ATXN1L, ATXN2, ATXN2L, AUH, AZGP1, BARD1, BAZ2A, BAZ2B, BCDIN3D, BCLAF1, BCLAF3, BICC1, BMS1, BOLL, BOP1, BRCA1, BRIX1, BUD13, BYSL, BZW1, BZW2, C11orf68, C1D, C1QBP, C2orf15, CACTIN, CALR, CALR3, CANX, CAPRIN1, CAPRIN2, CARHSP1, CARS1, CARS2, CASC3, CAVIN1, CCAR1, CCAR2, CCDC59, CCDC86, CCNT1, CCNT2, CD2BP2, CDC40, CDC5L, CDK5RAP1, CDK9, CEBPZ, CELF1, CELF2, CELF3, CELF4, CELF5, CELF6, CHERP, CHTOP, CIRBP, CLASRP, CLK1, CLK2, CLK3, CLK4, CLP1, CMSS1, CMTR1, CMTR2, CNBP, CNOT1, CNOT10, CNOT11, CNOT2, CNOT3, CNOT4, CNOT6, CNOT6L, CNOT7, CNOT8, CNOT9, CNP, CPEB1, CPEB2, CPEB3, CPEB4, CPSF1, CPSF2, CPSF3, CPSF4, CPSF4L, CPSF6, CPSF7, CRNKL1, CRYZ, CSDC2, CSDE1, CSTF1, CSTF2, CSTF2T, CSTF3, CTIF, CTU1, CTU2, CWC15, CWC22, CWC25, CWC27, CWF19L1, CWF19L2, DALRD3, DAP3, DARS1, DARS2, DAZ1, DAZ2, DAZ3, DAZ4, DAZAP1, DAZL, DBR1, DCAF13, DCP1A, DCP1B, DCP2, DCPS, DDX1, DDX10, DDX17, DDX18, DDX19A, DDX19B, DDX20, DDX21, DDX23, DDX24, DDX25, DDX27, DDX28, DDX31, DDX39A, DDX39B, DDX3X, DDX3Y, DDX4, DDX41, DDX42, DDX43, DDX46, DDX47, DDX49, DDX5, DDX50, DDX51, DDX52, DDX53, DDX54, DDX55, DDX56, DDX59, DDX6, DDX60, DDX60L, DEK, DENR, DGCR8, DHX15, DHX16, DHX29, DHX30, DHX32, DHX33, DHX34, DHX35, DHX36, DHX37, DHX38, DHX40, DHX57, DHX58, DHX8, DHX9, DICER1, DIMT1, DIS3, DIS3L, DIS3L2, DKC1, DNAAF2, DNAAF6, DNAJC17, DNAJC21, DND1, DNMT1, DNMT3B, DNTTIP2, DQX1, DRG1, DRG2, DROSHA, DUS1L, DUS2, DUS3L, DUS4L, DUSP11, DXO, DYNC1H1, DYNLL1, DZIP1, DZIP1L, DZIP3, EARS2, EBNA1BP2, EDC3, EDC4, EED, EEF1A1, EEF1A2, EEF1AKMT2, EEF1B2, EEF1D, EEF1E1, EEF1G, EEF2, EEF2K, EEFSEC, EFTUD2, EIF1, EIF1AD, EIF1AX, EIF1AY, EIF1B, EIF2A, EIF2AK1, EIF2AK2, EIF2AK3, EIF2AK4, EIF2B1, EIF2B2, EIF2B3, EIF2B4, EIF2B5, EIF2D, EIF2S1, EIF2S2, EIF2S3, EIF2S3B, EIF3A, EIF3B, EIF3C, EIF3CL, EIF3D, EIF3E, EIF3G, EIF3H, EIF3I, EIF3J, EIF3K, EIF3L, EIF3M, EIF4A1, EIF4A2, EIF4A3, EIF4B, EIF4E, EIF4E1B, EIF4E2, EIF4E3, EIF4ENIF1, EIF4G1, EIF4G2, EIF4G3, EIF4H, EIF5, EIF5A, EIF5A2, EIF5AL1, EIF5B, EIF6, ELAC1, ELAC2, ELAVL1, ELAVL2, ELAVL3, ELAVL4, EMG1, ENDOG, ENDOU, ENDOV, ENOX1, ENOX2, EPRS1, ERAL1, ERI1, ERI2, ERI3, ERN1, ERN2, ESF1, ESRP1, ESRP2, ESS2, ETF1, EWSR1, EXO1, EXOG, EXOSC1, EXOSC10, EXOSC2, EXOSC3, EXOSC4, EXOSC5, EXOSC6, EXOSC7, EXOSC8, EXOSC9, EZH2, FAM120A, FAM120B, FAM120C, FARS2, FARSA, FARSB, FASTK, FASTKD1, FASTKD2, FASTKD3, FASTKD4, FASTKD5, FAU, FBL, FBLL1, FBXO17, FCF1, FDXACB1, FIP1L1, FMR1, FRG1, FTO, FTSJ1, FTSJ3, FUBP1, FUBP3, FUS, FXR1, FXR2, FYTTD1, G3BP1, G3BP2, GAPDH, GAR1, GATB, GATC, GCFC2, GEMIN2, GEMIN4, GEMIN5, GEMIN6, GEMIN7, GEMIN8, GFM1, GFM2, GLE1, GNL1, GNL2, GNL3, GNL3L, GPATCH1, GPATCH4, GPATCH8, GPKOW, GRSF1, GRWD1, GSPT1, GSPT2, GTF2F1, GTF3A, GTPBP1, GTPBP10, GTPBP2, GTPBP3, GTPBP4, GUF1, HABP4, HARS1, HARS2, HBS1L, HDLBP, HEATR1, HELZ, HELZ2, HENMT1, HEXIM1, HEXIM2, HINT3, HNRNPA0, HNRNPA1, HNRNPA1L2, HNRNPA2B1, HNRNPA3, HNRNPAB, HNRNPC, HNRNPCL1, HNRNPD, HNRNPDL, HNRNPF, HNRNPH1, HNRNPH2, HNRNPH3, HNRNPK, HNRNPL, HNRNPLL, HNRNPM, HNRNPR, HNRNPU, HNRNPUL1, HNRNPUL2, HTATSF1, IARS1, IARS2, IFIH1, IFIT1, IFIT1B, IFIT2, IFIT3, IFIT5, IGF2BP1, IGF2BP2, IGF2BP3, IGHMBP2, ILF2, ILF3, IMP3, IMP4, INTS1, INTS10, INTS11, INTS12, INTS2, INTS3, INTS4, INTS5, INTS6, INTS6L, INTS7, INTS8, INTS9, IPO11, IPO13, IPO4, IPO5, IPO7, IPO8, IPO9, IREB2, ISG20, ISG20L2, ISY1, JAKMIP1, KARS1, KAT8, KGD4, KHDC1, KHDC1L, KHDRBS1, KHDRBS2, KHDRBS3, KHNYN, KHSRP, KIN, KPNB1, KRR1, L1TD1, LARP1, LARP1B, LARP4, LARP4B, LARP6, LARP7, LARS1, LARS2, LAS1L, LCMT2, LENG9, LIN28A, LIN28B, LONP1, LRPPRC, LRRC47, LRRFIP1, LRRFIP2, LSG1, LSM1, LSM10, LSM11, LSM12, LSM14A, LSM14B, LSM2, LSM3, LSM4, LSM5, LSM6, LSM7, LUC7L, LUC7L2, LUC7L3, LUZP4, MAEL, MAGOH, MAGOHB, MAK16, MARF1, MARS2, MATR3, MAZ, MBNL1, MBNL2, MBNL3, MCTS1, MECP2, MEPCE, METTL1, METTL14, METTL25B, METTL2A, METTL2B, METTL3, METTL5, MEX3A, MEX3B, MEX3C, MEX3D, MIF4GD, MKRN1, MKRN2, MKRN3, MOV10, MOV10L1, MPHOSPH10, MPHOSPH6, MRM1, MRM2, MRM3, MRPL1, MRPL10, MRPL11, MRPL12, MRPL13, MRPL14, MRPL15, MRPL16, MRPL17, MRPL18, MRPL19, MRPL2, MRPL20, MRPL21, MRPL22, MRPL23, MRPL24, MRPL27, MRPL28, MRPL3, MRPL30, MRPL32, MRPL33, MRPL34, MRPL35, MRPL36, MRPL37, MRPL38, MRPL39, MRPL4, MRPL40, MRPL41, MRPL42, MRPL43, MRPL44, MRPL45, MRPL46, MRPL47, MRPL48, MRPL49, MRPL50, MRPL51, MRPL52, MRPL53, MRPL54, MRPL55, MRPL57, MRPL58, MRPL9, MRPS10, MRPS11, MRPS12, MRPS14, MRPS15, MRPS16, MRPS17, MRPS18A, MRPS18B, MRPS18C, MRPS2, MRPS21, MRPS22, MRPS23, MRPS24, MRPS25, MRPS26, MRPS27, MRPS28, MRPS30, MRPS31, MRPS33, MRPS34, MRPS35, MRPS5, MRPS6, MRPS7, MRPS9, MRRF, MRTO4, MSI1, MSI2, MSL3, MTERF4, MTFMT, MTG1, MTHFSD, MTIF2, MTIF3, MTO1, MTPAP, MTREX, MTRF1, MTRF1L, MTRFR, MVP, MYEF2, N4BP1, NAA38, NAF1, NANOS1, NANOS2, NANOS3, NARS1, NARS2, NAT10, NCBP1, NCBP2, NCBP2L, NCBP3, NELFE, NFX1, NGDN, NHP2, NIFK, NIP7, NKRF, NMD3, NOA1, NOB1, NOC2L, NOC3L, NOC4L, NOCT, NOL10, NOL11, NOL12, NOL3, NOL6, NOL7, NOL8, NOL9, NOLC1, NOM1, NONO, NOP10, NOP14, NOP16, NOP2, NOP53, NOP56, NOP58, NOP9, NOVA1, NOVA2, NPM1, NPM2, NPM3, NR0B1, NSA2, NSRP1, NSUN2, NSUN3, NSUN4, NSUN5, NSUN6, NSUN7, NUCLEOLIN, NUDT16, NUDT16L1, NUDT21, NUFIP1, NUFIP2, NUP153, NUP42, NUTF2, NXF1, NXF2, NXF2B, NXF3, NXT1, NXT2, NYNRIN, OAS1, OAS2, OAS3, OASL, PA2G4, PABPC1, PABPC1L, PABPC1L2A, PABPC1L2B, PABPC3, PABPC4, PABPC4L, PABPC5, PABPN1, PABPN1L, PAIP1, PAIP2, PAIP2B, PAN2, PAN3, PAPOLA, PAPOLB, PAPOLG, PARK7, PARN, PARP1, PARP12, PARP4, PARS2, PATL1, PATL2, PCBP1, PCBP2, PCBP3, PCBP4, PCF11, PDCD11, PDCD4, PDCD7, PDE12, PEG10, PELO, PES1, PHAX, PHF5A, PHRF1, PIH1D1, PIH1D2, PIN4, PINX1, PIWIL1, PIWIL2, PIWIL3, PIWIL4, PLD6, PLRG1, PNLDC1, PNN, PNO1, PNPT1, PNRC2, POLDIP3, POLR1E, POLR1G, POLR2A, POLR2B, POLR2D, POLR2E, POLR2F, POLR2G, POLR2H, POLR2I, POLR2J, POLR2J2, POLR2J3, POLR2K, POLR2L, POLRMT, POP1, POP4, POP5, POP7, PPAN, PPARGC1A, PPARGC1B, PPIE, PPIH, PPIL3, PPIL4, PPP1R10, PPP1R8, PPRC1, PPWD1, PQBP1, PRDX1, PRIM1, PRKDC, PRKRA, PRORP, PRP4K, PRPF18, PRPF19, PRPF3, PRPF31, PRPF38A, PRPF38B, PRPF39, PRPF4, PRPF40A, PRPF40B, PRPF6, PRPF8, PRR3, PSIP1, PSMA1, PSMA6, PSPC1, PSTK, PTBP1, PTBP2, PTBP3, PTCD1, PTCD2, PTCD3, PTGES3, PTGES3L-AARSD1, PTRH1, PTRH2, PTRHD1, PUF60, PUM1, PUM2, PUM3, PURA, PURB, PURG, PUS1, PUS10, PUS3, PUS7, PUS7L, PUSL1, PWP2, PYM1, QKI, QRSL1, QTRT1, QTRT2, R3HCC1, R3HCC1L, R3HDM1, R3HDM2, RAE1, RALY, RALYL, RAMAC, RAN, RANBP17, RANBP2, RANBP6, RARS1, RARS2, RAVER1, RAVER2, RBBP6, RBFOX1, RBFOX2, RBFOX3, RBM10, RBM11, RBM12, RBM12B, RBM14, RBM15, RBM15B, RBM17, RBM18, RBM19, RBM20, RBM22, RBM23, RBM24, RBM25, RBM26, RBM27, RBM28, RBM3, RBM33, RBM34, RBM38, RBM39, RBM4, RBM41, RBM42, RBM43, RBM44, RBM45, RBM46, RBM47, RBM48, RBM4B, RBM5, RBM6, RBM7, RBM8A, RBMS1, RBMS2, RBMS3, RBMX, RBMX2, RBMXL1, RBMXL2, RBMXL3, RBMY1A1, RBMY1B, RBMY1D, RBMY1E, RBMY1F, RBMY1J, RBPMS, RBPMS2, RC3H1, RC3H2, RCL1, RDM1, REPIN1, REXO1, REXO2, REXO4, RIDA, RIGI, RIOK1, RIOK2, RIOK3, RNASE1, RNASE10, RNASE11, RNASE12, RNASE13, RNASE2, RNASE3, RNASE4, RNASE6, RNASE7, RNASE8, RNASE9, RNASEH1, RNASEH2A, RNASEH2B, RNASEH2C, RNASEK, RNASEL, RNASET2, RNF113A, RNF113B, RNF17, RNGTT, RNH1, RNMT, RNPC3, RNPS1, RO60, RP9, RPF1, RPF2, RPL10, RPL10A, RPL10L, RPL11, RPL12, RPL13, RPL13A, RPL14, RPL15, RPL17, RPL18, RPL18A, RPL19, RPL21, RPL22, RPL22L1, RPL23, RPL23A, RPL24, RPL26, RPL26L1, RPL27, RPL27A, RPL28, RPL29, RPL3, RPL30, RPL31, RPL32, RPL34, RPL35, RPL35A, RPL36, RPL36A, RPL36AL, RPL37, RPL37A, RPL38, RPL39, RPL39L, RPL3L, RPL4, RPL41, RPL5, RPL6, RPL7, RPL7A, RPL7L1, RPL8, RPL9, RPLP0, RPLP1, RPLP2, RPP14, RPP21, RPP25, RPP25L, RPP30, RPP38, RPP40, RPS10, RPS12, RPS13, RPS14, RPS15, RPS15A, RPS16, RPS17, RPS18, RPS19, RPS19BP1, RPS2, RPS20, RPS21, RPS23, RPS24, RPS25, RPS26, RPS27, RPS27A, RPS27L, RPS28, RPS29, RPS3, RPS3A, RPS4X, RPS4Y1, RPS4Y2, RPS5, RPS6, RPS7, RPS8, RPS9, RPSA, RPUSD1, RPUSD2, RPUSD3, RPUSD4, RRBP1, RRP1, RRP12, RRP15, RRP1B, RRP36, RRP7A, RRP8, RRP9, RRS1, RSL1D1, RSL24D1, RSRC1, RTCA, RTCB, RTF1, RTL3, RUVBL1, RUVBL2, SAFB, SAFB2, SAMD4A, SAMD4B, SAMHD1, SAP18, SARNP, SARS2, SART1, SART3, SBDS, SCAF1, SCAF11, SCAF4, SCAF8, SECISBP2, SECISBP2L, SEPSECS, SERBP1, SETD1A, SETD1B, SETD7, SETX, SF1, SF3A1, SF3A2, SF3A3, SF3B1, SF3B2, SF3B3, SF3B4, SF3B5, SF3B6, SFPQ, SFSWAP, SHQ1, SIDT1, SIDT2, SKIC2, SKIC8, SLBP, SLC4A1AP, SLIRP, SLTM, SLU7, SMAD1, SMAD2, SMAD3, SMAD4, SMAD5, SMAD6, SMAD7, SMAD9, SMG1, SMG5, SMG6, SMG7, SMG8, SMG9, SMN1, SMN2, SMNDC1, SND1, SNIP1, SNRNP200, SNRNP25, SNRNP27, SNRNP35, SNRNP40, SNRNP48, SNRNP70, SNRPA, SNRPA1, SNRPB, SNRPB2, SNRPC, SNRPD1, SNRPD2, SNRPD3, SNRPE, SNRPF, SNRPG, SNRPN, SNU13, SNUPN, SNW1, SON, SPATS2, SPATS2L, SPEN, SPOUT1, SRA1, SRBD1, SREK1, SRFBP1, SRP14, SRP19, SRP54, SRP68, SRP72, SRP9, SRPK2, SRPRA, SRRM1, SRRM2, SRRM3, SRRM4, SRRT, SRSF1, SRSF10, SRSF11, SRSF12, SRSF2, SRSF3, SRSF4, SRSF5, SRSF6, SRSF7, SRSF8, SRSF9, SSB, SSU72, STAU1, STAU2, STN1, STRAP, STRBP, SUB1, SUGP1, SUGP2, SUPT4H1, SUPT5H, SUPT6H, SUPV3L1, SURF6, SUZ12, SWT1, SYF2, SYMPK, SYNCRIP, TAF15, TAF9, TARBP1, TARBP2, TARDBP, TARS1, TARS2, TARS3, TBL3, TCERG1, TCOF1, TDRD1, TDRD10, TDRD12, TDRD15, TDRD3, TDRD5, TDRD6, TDRD7, TDRD9, TDRKH, TEFM, TENT2, TENT4A, TENT4B, TENT5A, TEP1, TERT, TEX13A, TFAM, TFB1M, TFB2M, TFIP11, TGS1, THG1L, THOC1, THOC2, THOC3, THOC5, THOC6, THOC7, THRAP3, THUMPD1, THUMPD2, THUMPD3, TIA1, TIAL1, TIPARP, TLR3, TLR7, TLR8, TNPO1, TNPO2, TNPO3, TNRC6A, TNRC6B, TNRC6C, TOE1, TOP1, TOP3B, TPR, TRA2A, TRA2B, TRDMT1, TRIM21, TRIM25, TRIM56, TRIM71, TRIT1, TRMT1, TRMT10A, TRMT10B, TRMT10C, TRMT11, TRMT112, TRMT13, TRMT1L, TRMT2A, TRMT2B, TRMT44, TRMT5, TRMT6, TRMT61A, TRMT61B, TRMU, TRNAU1AP, TRNT1, TRPT1, TRUB1, TRUB2, TSEN15, TSEN2, TSEN34, TSEN54, TSFM, TSLIG3A, TSLIG3B, TSLIG3C, TSN, TSNAX, TSR1, TSR2, TSR3, TST, TTF2, TUFM, TUT1, TUT4, TUT7, TXNL4A, TXNL4B, TYW1, TYW2, TYW3, TYW5, U2AF1, U2AF1L4, U2AF2, U2SURP, UBA1, UBA52, UBAP2, UBAP2L, UBTF, UHMK1, UNK, UNKL, UPF1, UPF2, UPF3A, UPF3B, URB1, URB2, URM1, USB1, USP10, USP39, UTP11, UTP14A, UTP14C, UTP15, UTP18, UTP20, UTP23, UTP3, UTP6, VARS1, VARS2, WARS1, WARS2, WBP4, WDR12, WDR3, WDR36, WDR4, WDR43, WDR46, WDR5, WDR83, WRAP53, XAB2, XPO1, XPO4, XPO5, XPO6, XPO7, XPOT, XRCC6, XRN1, XRN2, YARS1, YARS2, YBX1, YBX2, YBX3, YRDC, YTHDC1, YTHDC2, YTHDF1, YTHDF2, YTHDF3, ZC3H10, ZC3H11A, ZC3H12A, ZC3H12B, ZC3H12C, ZC3H12D, ZC3H13, ZC3H14, ZC3H15, ZC3H18, ZC3H3, ZC3H4, ZC3H6, ZC3H7A, ZC3H7B, ZC3H8, ZC3HAV1, ZC3HAV1L, ZC3HC1, ZCCHC13, ZCCHC14, ZCCHC17, ZCCHC2, ZCCHC24, ZCCHC3, ZCCHC7, ZCCHC8, ZCCHC9, ZCRB1, ZFC3H1, ZFP36, ZFP36L1, ZFP36L2, ZFR, ZFR2, ZGPAT, ZMAT2, ZMAT3, ZMAT5, ZNF106, ZNF239, ZNF326, ZNF346, ZNF385A, ZNF473, ZNF579, ZNF598, ZNF622, ZNF638, ZNF768, ZNFX1, ZNHIT6, ZRANB2, ZRSR2

Column: elife-46327-supp1.xlsx-AORTA_SE_Genes-GREAT_version_3_0_0
Caption: SMC-rich tissues (aorta, bladder, stomach smooth muscle) and skeletal muscle (Hnisz et al., 2013) (**Supplementary file 1**)  RBP genes associated with super-enhancers in human tissues
Genes (1125): A1CF, A4GALT, ABCC1, ABCC6, ABHD2, ABL1, ABR, ABTB1, ACCSL, ACSM1, ACSM2B, ACSS1, ACTB, ACTG1, ACTL8, ACTN1, ACTN4, ACTRT3, ADA, ADAM30, ADAMTS9, ADAMTSL4, ADCY5, ADHFE1, ADI1, ADIRF, ADPRHL1, ADRA1A, ADRA1B, ADRM1, ADSS1, AEBP1, AGBL3, AHDC1, AHNAK, AKAP1, AKAP10, AKAP8, AKNA, ALDH1B1, ALDH4A1, ALG8, ALKBH3, ALOX5AP, ALPK3, AMOTL2, ANAPC1, ANKS1A, ANO1, ANO2, ANP32E, ANTXR1, ANXA11, ANXA2, AOPEP, APMAP, APOL1, APPL2, AQP1, ARF6, ARFGAP3, ARHGAP10, ARHGAP23, ARHGEF10L, ARHGEF16, ARHGEF17, ARHGEF2, ARHGEF7, ARID1A, ARID1B, ARID5A, ARID5B, ARL8B, ARVCF, ASAP2, ASB13, ASB2, ASIC2, ASPN, ATF7IP2, ATG101, ATG7, ATOH8, ATP10A, ATP23, ATP2B4, ATP6V0A1, ATP8B1, ATXN10, AZIN1, B3GNT7, B4GALNT3, BCAR1, BCL2L1, BCL2L11, BCL2L14, BCL9L, BCR, BEAN1, BGN, BHLHE40, BID, BIN3, BLID, BMF, BMP8A, BMPR1A, BOP1, BRD1, BRD4, BRSK2, C10orf105, C19orf12, C1QTNF1, C1QTNF3, C1QTNF7, C1QTNF8, C1orf198, C2CD4B, C5, CABIN1, CABLES1, CACNA1A, CACNA1C, CACTIN, CALD1, CALM1, CALM2, CALM3, CALML3, CAMK2G, CAPN12, CAPN13, CAPN2, CAPN9, CAPNS1, CAPZB, CARMIL1, CARS1, CASZ1, CAV1, CAV2, CAVIN1, CBARP, CBL, CBR4, CC2D2A, CCAR2, CCL2, CCL22, CCN1, CCN5, CD1D, CD300A, CD34, CD44, CD46, CD81, CD9, CD93, CDC42BPG, CDC42EP1, CDC42EP4, CDS2, CEBPB, CEP120, CFAP45, CHST3, CHSY1, CIC, CITED4, CLCNKA, CLEC18A, CLMP, CLXN, CMKLR1, COA1, COL13A1, COL16A1, COL18A1, COL27A1, COL4A2, COL5A1, COL6A1, COL6A2, COL8A1, COPRS, CORO1C, CORO2B, CORO7-PAM16, COX4I2, COX7A1, CPO, CPSF4L, CPXM2, CREB3L2, CRIM1, CRIP1, CRTAP, CRYBB3, CSDC2, CSNK1A1, CSNK2A3, CSPG4, CSRNP1, CSRP1, CTAGE1, CTBP2, CTDSP1, CTDSP2, CTDSPL, CTIF, CTRB1, CTSD, CXCR5, CXCR6, CXXC5, CYB5R3, CYFIP1, CYP17A1, CYP26A1, DAAM1, DAAM2, DAB2IP, DBN1, DBX1, DCAF5, DDAH1, DDR1, DEPP1, DGKI, DHRS3, DHX16, DHX37, DHX40, DIAPH1, DISP2, DKK3, DLGAP1, DLGAP4, DMBT1, DMPK, DMRT1, DNAAF5, DNAJB5, DNASE1L3, DOCK5, DPYSL2, DPYSL3, DSN1, DSTN, DUSP1, DUSP7, DYNC2I1, DYNLT4, E2F6, E2F8, EAPP, ECE1, ECM2, EDEM3, EEF1G, EEF2K, EFCAB13, EFHC1, EHD1, EHD4, EIF4E3, EIF4G3, ELN, EML4, EMP2, EMSY, ENG, ENGASE, ENPP5, ENTPD6, EPAS1, EPHA1, EPPK1, EPS15L1, ERCC1, ERF, ERG, ERGIC1, ERRFI1, ESM1, ETAA1, ETS1, ETS2, ETV6, EVA1B, EXT1, EYA2, FAAP100, FAAP20, FADD, FADS2, FADS3, FAM180A, FAM241B, FANCC, FAS, FAT2, FBLN1, FBLN5, FBXO31, FBXO32, FCHSD2, FCN2, FEM1B, FEZ2, FGF3, FGFR1, FHL1, FHL3, FILIP1L, FKBP4, FKBP5, FLNB, FMOD, FOS, FOSB, FOSL2, FOXB1, FOXC1, FOXL1, FOXN3, FOXO3, FOXP1, FOXS1, FPGS, FRMD8, FSCN1, FSTL1, FTH1, FYCO1, G6PC3, GADD45A, GALNT18, GALNT2, GAPDH, GASK1B, GATA6, GCH1, GFPT1, GJD3, GLIS2, GLRX5, GLUD1, GMDS, GMPPA, GMPR, GNAI2, GNAT1, GNG12, GNRH1, GNS, GORASP1, GPATCH2L, GPC1, GPR135, GPR156, GPR17, GPR26, GPRC5A, GPRC5C, GPRC5D, GRK5, GRTP1, GSN, H3C15, H4C15, HAAO, HABP2, HACD2, HAND2, HAPLN3, HCRTR1, HDAC5, HDAC7, HECTD2, HEG1, HEY2, HEYL, HJV, HK1, HLF, HMCN2, HMG20B, HNRNPUL1, HOXA2, HOXA3, HRCT1, HRH1, HS1BP3, HSP90AB1, HSPA8, HSPB1, HSPB2, HSPB7, HSPG2, HTR2B, HTRA1, HTRA4, ID2, ID3, IER2, IER3, IFFO1, IFFO2, IFITM1, IFITM3, IFT140, IFT43, IGF1R, IGFBP2, IGFBP5, IGFBP6, IGFBP7, IGLL1, IL12B, IL17B, IL18BP, IMP3, INPP5A, INPP5J, INTS3, IPO9, IPPK, IQCJ-SCHIP1, IQSEC1, IRAG1, IRAK2, IRF1, IRF2BP2, IRF2BPL, ISCA2, ITGA11, ITGA3, ITGA9, ITGB1BP1, ITGB5, ITPKB, JADE2, JAG1, JAK2, JCAD, JPH2, JUN, JUNB, JUND, KALRN, KANK1, KANK2, KANSL3, KBTBD13, KCNA5, KCNB1, KCNJ12, KCNJ15, KCNK15, KCNMA1, KCNQ4, KCTD10, KCTD21, KIDINS220, KIRREL1, KIT, KLF10, KLF13, KLF14, KLF2, KLF6, KLF7, KLF9, KLHL21, KLHL38, KREMEN1, KRT7, LACTB, LAMA5, LAMC2, LASP1, LAX1, LBH, LCLAT1, LDB3, LDLRAD2, LDLRAP1, LETM2, LGMN, LGR6, LHFPL2, LHFPL7, LIMD1, LIMS2, LINGO1, LMCD1, LMNA, LMOD1, LOXL1, LOXL2, LPP, LRIG1, LRP1, LRP5, LRRC32, LRRC8A, LRRFIP1, LRRK1, LRRTM2, LRSAM1, LRTOMT, LSM3, LSM4, LSMEM2, LTBP1, LTBP2, LYL1, LYVE1, LYZL1, LYZL2, LZTS2, MACF1, MACROH2A1, MAFF, MAFK, MAN1C1, MANBAL, MAP1B, MAP2K3, MAP3K8, MAP6, MAP7D3, MAPK11, MARVELD1, MATN4, MBNL2, MBOAT2, MCAM, MCL1, MEAF6, MECOM, MED15, MED21, MED30, MEDAG, MEF2A, MEF2D, MEGF6, MEIS1, METRNL, MFAP4, MFGE8, MFSD6L, MGLL, MICAL2, MICAL3, MIDEAS, MKLN1, MMD, MN1, MNT, MOB2, MOCS1, MPG, MRGPRD, MRGPRF, MRPL33, MRPS23, MRPS27, MSI2, MSL1, MSN, MTCL2, MTERF4, MTPN, MTSS2, MUC13, MXRA7, MYBL1, MYBPHL, MYH10, MYH11, MYH9, MYL9, MYLIP, MYLK, MYLK2, MYLK4, MYO18B, MYO1C, MYO1H, MYO9B, MYOF, MYOM3, MYOZ2, MYOZ3, MYSM1, MYT1L, NAA20, NAGLU, NANOS3, NARS1, NAV1, NAV2, NBEAL2, NBPF3, NBPF9, NCOA7, NCOR2, NCS1, NDE1, NDEL1, NDFIP1, NDRG1, NDST1, NDST2, NEDD9, NEK6, NEURL1, NEURL1B, NFIA, NFIB, NFIC, NFIX, NHERF2, NIBAN1, NIBAN2, NINJ2, NIPA2, NKD1, NKX6-2, NMNAT2, NMUR1, NNMT, NOA1, NOTCH2, NPLOC4, NPR1, NR1D1, NR1D2, NR2F2, NR3C2, NR4A1, NRF1, NT5C1B-RDH14, NTAQ1, NTF3, NTHL1, NTMT1, NTN1, NUAK1, NUFIP1, NXPH3, NXPH4, NXT1, OLA1, OPTC, OR2S2, ORM1, ORM2, OSBPL5, OSR1, OTOS, OTUD7A, P2RY2, PABPC4, PACSIN2, PALLD, PCBP3, PCDHGC5, PCSK7, PDCD4, PDE4DIP, PDE6D, PDE8A, PDGFA, PDGFRA, PDGFRB, PDK2, PDLIM1, PDLIM3, PDLIM4, PDLIM7, PEF1, PEX14, PFKFB3, PGBD5, PGPEP1L, PHKA2, PHLDA3, PHLDB1, PHYHD1, PIGT, PIGV, PIK3C2B, PIP5K1C, PITRM1, PITX1, PKD1, PKDCC, PKIG, PLAC9, PLB1, PLCB2, PLCG1, PLEC, PLEKHA1, PLEKHA2, PLEKHF1, PLEKHG3, PLEKHG6, PLEKHH2, PLEKHH3, PLEKHO1, PLGLB1, PLGLB2, PLLP, PLN, PLXDC1, PLXNA1, PLXNA2, PLXNB1, PLXNB2, PLXND1, PMEPA1, PMFBP1, PMM1, PNMA1, POC1A, POFUT2, POLM, POLR3E, PPARA, PPEF1, PPIAL4A, PPIF, PPP1CB, PPP1R12B, PPP1R15B, PPP1R18, PPP1R3C, PPP2R1B, PPP2R2C, PPP6R3, PRDM11, PRDM16, PRDM6, PRELP, PREX1, PRICKLE2, PRKAR1B, PRKCQ, PRKG1, PROKR2, PRPS1, PRRX2, PSD2, PSMB7, PSMC3, PSMG1, PTCD2, PTGES, PTGIR, PTGIS, PTH1R, PTMA, PTP4A3, PTPA, PTPDC1, PTPN1, PTTG1IP, PXDC1, PXDN, PYGB, QRFP, QTMAN, R3HCC1, RAB11FIP4, RAB17, RAB20, RAB8A, RAD51B, RAI1, RAI14, RAMP1, RANBP3, RAP2A, RAPGEF1, RARA, RASA2, RASGRP3, RASSF3, RBM20, RBM7, RBPMS, RCAN2, RCL1, RELT, RER1, RERE, REV3L, RFX2, RGPD3, RGS10, RGS3, RHOB, RHOBTB2, RIN2, RIN3, RLBP1, RNF216, RNF24, ROCK2, ROR1, RPL10A, RPL11, RPL26L1, RPL32, RPL37A, RPL39L, RPRD1B, RPS6KA5, RRBP1, RRN3, RTKN2, RUSC2, RXFP4, RYK, SACM1L, SAMD4A, SAR1B, SCAMP1, SCARB1, SCGN, SCHIP1, SCRG1, SCX, SCYL1, SDC4, SEC11C, SEC22A, SELPLG, SEMA3F, SEMA4A, SENP8, SEPTIN10, SEPTIN11, SEPTIN9, SERAC1, SERPIND1, SERPINE1, SERPINH1, SESN1, SETD1B, SEZ6L, SH3PXD2A, SH3RF3, SHB, SHISA4, SHISA5, SHROOM3, SIK2, SIL1, SIVA1, SIX5, SKI, SLC1A2, SLC22A23, SLC22A3, SLC22A4, SLC22A5, SLC25A25, SLC25A26, SLC25A33, SLC25A51, SLC27A3, SLC28A1, SLC29A1, SLC29A4, SLC2A1, SLC2A9, SLC35D4, SLC35F1, SLC39A13, SLC45A1, SLC48A1, SLC66A1, SLC6A1, SLC8B1, SLC9A8, SLCO3A1, SLX4IP, SMAD3, SMAD6, SMAD7, SMARCD3, SMC5, SMIM18, SMIM19, SMIM24, SMOC2, SMOX, SMTN, SNED1, SNX18, SNX19, SNX20, SNX6, SORBS1, SORBS2, SORBS3, SORT1, SP3, SPARC, SPATA2, SPC24, SPECC1, SPEG, SPEN, SPINK8, SPINT2, SPOCK2, SPOP, SPRY4, SPSB1, SPTB, SPTBN5, SRC, SRCIN1, SREBF1, SRP14, SRSF10, SSBP3, SSH1, SSTR5, ST3GAL1, ST3GAL5, ST6GAL1, ST6GAL2, ST6GALNAC1, ST8SIA2, STAMBPL1, STAT3, STK11, STK17A, STK32A, STK38L, STK40, STOM, STOML1, STUM, STX8, SUFU, SULF2, SUMO3, SUN1, SUPT7L, SUSD2, SUSD5, SVIL, SYNE3, SYNJ2, SYNM, SYNPO, SYNPO2, SYT13, SYT2, SYT8, TACC2, TACR2, TAFA5, TAGLN, TAGLN2, TARBP1, TATDN2, TBC1D10A, TBC1D2B, TBX2, TBX4, TBXA2R, TC2N, TCF7L2, TCP11, TEAD3, TEF, TEX29, TGFB1, TGIF1, TGM2, THBS2, THRA, THRB, THSD4, TIMM22, TIMP2, TINAGL1, TK2, TLE1, TLN2, TM2D1, TM4SF4, TMEM144, TMEM167A, TMEM184A, TMEM184B, TMEM204, TMEM242, TMEM247, TMEM270, TMEM43, TNFRSF10B, TNFRSF1A, TNFRSF1B, TNP1, TNRC18, TNRC6C, TNS1, TNS2, TNS3, TOB2, TOMM20, TOX2, TP53BP2, TPCN1, TPM1, TPM4, TPO, TPRA1, TPRG1, TRAF1, TRAF3IP2, TRAK1, TRAM2, TRAPPC12, TRAPPC3, TRDMT1, TREH, TREX1, TRIM47, TRIM56, TRIM8, TRPM3, TRPM5, TSC2, TSC22D1, TSC22D3, TSHB, TSPAN2, TTC32, TTC7A, TTC8, TTLL11, TUBG2, TULP1, TXN2, TXNRD2, UBASH3B, UBC, UBE2F, UBE2H, UBE2T, UBE2U, UBE2V2, UBE3A, UCK1, ULK4, UMPS, UNC13B, UPK2, USE1, USP47, VAC14, VASN, VCP, VCPKMT, VDAC3, VEZF1, VGLL4, VIL1, VIM, VIPR2, VSIG4, VSIR, WASF2, WBP1L, WBP2, WDR1, WFS1, WNT7B, WSCD2, WWP2, WWTR1, XPNPEP1, YPEL2, YWHAG, ZBP1, ZBTB16, ZBTB17, ZBTB38, ZBTB48, ZC3H12A, ZDHHC21, ZDHHC22, ZEB2, ZFHX3, ZFP36L1, ZFP36L2, ZFYVE27, ZHX3, ZMIZ1, ZMYND8, ZNF169, ZNF366, ZNF503, ZNF532, ZNF618, ZNF664, ZNF691, ZNRF3, ZRANB1, ZSWIM4, ZYX

Column: elife-46327-supp1.xlsx-AORTA_RBPs-67_common_elements_in_RBPs_and_AORTA_SEs
Caption: SMC-rich tissues (aorta, bladder, stomach smooth muscle) and skeletal muscle (Hnisz et al., 2013) (**Supplementary file 1**)  RBP genes associated with super-enhancers in human tissues
Genes (67): A1CF, AKAP1, AKAP8, BOP1, CACTIN, CARS1, CAVIN1, CPSF4L, CSDC2, CTIF, DHX16, DHX37, DHX40, EEF1G, EEF2K, EIF4E3, EIF4G3, GAPDH, HNRNPUL1, IMP3, INTS3, IPO9, LRRFIP1, LSM3, LSM4, MBNL2, MRPL33, MRPS23, MRPS27, MSI2, MTERF4, NANOS3, NARS1, NOA1, NUFIP1, NXT1, PABPC4, PCBP3, PDCD4, PTCD2, R3HCC1, RBM20, RBM7, RBPMS, RCL1, RPL10A, RPL11, RPL26L1, RPL32, RPL37A, RPL39L, RRBP1, SAMD4A, SETD1B, SMAD3, SMAD6, SMAD7, SPEN, SRP14, SRSF10, TARBP1, TNRC6C, TRDMT1, TRIM56, ZC3H12A, ZFP36L1, ZFP36L2

Column: elife-46327-supp1.xlsx-BLADDER_SE_genes-GREAT_version_3_0_0
Caption: SMC-rich tissues (aorta, bladder, stomach smooth muscle) and skeletal muscle (Hnisz et al., 2013) (**Supplementary file 1**)  RBP genes associated with super-enhancers in human tissues
Genes (406): AAGAB, ACTB, ACTG1, ACTL8, ACTN1, ACTN4, ADAM30, ADAMTSL4, ADRM1, AHDC1, AHNAK, AHRR, AKNA, ANXA11, APOL1, APOLD1, ARHGEF10L, ARL8B, ASCC1, ATG101, ATIC, ATN1, ATP4A, ATP6V0A1, ATXN10, B4GALT1, BCL2L1, BCL6, BCL9L, BHLHE40, BMAL1, BRD2, BTBD2, BTG2, C10orf105, C12orf57, CACNA1A, CAPN12, CAPZB, CARTPT, CASD1, CCR7, CD1D, CD300A, CD34, CD46, CD81, CD9, CDC42EP2, CDC42EP4, CDC7, CEBPB, CEBPD, CHIT1, CIRBP, CLCF1, CNN2, COL1A1, COL1A2, COL5A1, COL6A1, COL6A3, COPS8, COX4I2, CPEB2, CPSF4L, CREB3L1, CRELD2, CRIP1, CRIP2, CRISPLD2, CSNK1A1, CSRNP1, CSRP1, CTAGE1, CTDSP1, CTIF, CTSB, CXXC5, CYGB, CYP26A1, DCPS, DCST2, DDIT4, DGKZ, DHRS3, DHX16, DHX37, DPM2, DTX4, DUSP1, DYNLT4, EAPP, ECE1, EHD2, EIF1, ENO3, EPHA1, ERCC1, ERGIC1, ETAA1, ETNK2, ETS1, ETS2, EYA2, FAAP20, FAM53B, FANCC, FASN, FAT2, FBLIM1, FBLN1, FDFT1, FEM1B, FKBP5, FLNA, FMOD, FN1, FOS, FOSB, FOSL2, FOXF1, FOXO3, FRMD8, GATA6, GCNT1, GJD3, GLOD4, GNAI2, GORASP1, GPR39, GPRC5C, GSN, HAAO, HAUS5, HDAC7, HES7, HFM1, HIC1, HJV, HK1, HM13, HOOK2, HOXA9, HSPG2, HTRA4, ID1, ID2, ID3, IER2, IFITM3, IFT140, IGFBP2, IGFBP4, IGFBP5, IL17B, IMP3, INPP5A, IPO9, IRF2BP2, IRF2BPL, IRF8, IRS1, JUNB, JUND, KDM6B, KHDRBS1, KIDINS220, KIRREL1, KLF13, KLF6, KLF9, KLHL21, KMT2E, KRT17, KRT80, LAMA5, LAPTM4A, LDLRAD2, LHPP, LINGO1, LMNA, LMOD1, LRP10, LRRC8A, LRRFIP1, LRSAM1, LSG1, LSM4, LSMEM2, LSP1, LYL1, LZTS2, MAFF, MAFK, MAP1B, MAP2K2, MAPK11, MCL1, MEAF6, MEF2D, MEIS1, MIDEAS, MIDN, MKNK2, MMP14, MNT, MPEG1, MPND, MRGPRD, MRGPRF, MYH9, MYOF, MZT2A, NAGLU, NAIF1, NANOS3, NAV1, NBPF3, NCOR2, NECTIN1, NEK6, NFIC, NFIX, NHERF2, NIBAN2, NNMT, NOP53, NOTCH2, NR1D1, NR2F1, NR2F2, NR4A2, NTMT1, NUP54, NXN, ORM2, OSM, OTUD7A, PABPC1, PCBP1, PCSK7, PDE3A, PDZD7, PER1, PFN1, PHF13, PHLDA3, PHYHD1, PIM3, PITRM1, PITX1, PLAC9, PLEC, PLEKHA2, PLEKHG6, PLXNB2, POLA2, POLD4, POLR3GL, POU5F2, PPARA, PPIF, PPP1R13B, PPP1R18, PRPS1, PRUNE2, PSD2, PSMB7, PSMG1, PTCH1, PTCH2, PTGR2, PTMA, PTP4A2, PTPA, PTPN1, QTGAL, RAB14, RAB8A, RAD51B, RAI1, RARA, RASA2, RBKS, RBPMS, RHBDF2, RPL10A, RPL11, RPL26L1, RTP2, RXRA, S100A6, S100A7, SCARB2, SCYL1, SDC1, SEMA4A, SEPTIN9, SERPINF1, SETD1B, SGCA, SH3GL1, SH3PXD2B, SHCBP1, SHISA4, SHISA5, SKI, SLC16A3, SLC29A3, SLC66A1, SLC8B1, SLCO1C1, SMAD3, SMAD7, SMAP2, SMIM18, SMIM24, SMU1, SMYD4, SNX6, SOX13, SPAG9, SPARC, SPEN, SPIDR, SREBF1, SRR, ST3GAL4, ST8SIA6, STK32C, SUFU, TACR2, TAGLN, TARBP1, TBC1D2B, TBX2, TBX3, TBX4, TBX5, TEAD1, TEAD3, TGFBR3, TGIF1, THRA, THY1, TIA1, TKTL1, TMED10, TMEM160, TMEM184A, TMEM184B, TMEM204, TMEM259, TNFRSF1A, TNFRSF1B, TNNT3, TNRC18, TNRC6C, TNS1, TNS4, TOB1, TOMM20, TPCN1, TPM4, TREX1, TRIM8, TRPM5, TSC2, TSC22D3, TSPAN14, TULP1, TXNIP, UBC, UBTD2, UNC5B, UPK2, VIL1, VIM, VSIR, WASF2, WNT7B, XXYLT1, YWHAZ, ZBTB16, ZBTB38, ZBTB7A, ZBTB7B, ZC3H12A, ZC3H4, ZCCHC24, ZDHHC22, ZDHHC7, ZFP36, ZFP36L1, ZFP36L2, ZFP69B, ZFYVE21, ZMIZ1, ZMYND8, ZNF33B, ZNF644, ZNF664, ZNF750, ZSWIM4, ZYX
